Gene lists read by software from the paper's tables and supplementary files (Rummagene). Names were converted to human gene symbols, whatever the organism studied; row order is not kept.

Genes (20): ADGRL1, ALDOA, ATP5MJ, ATP6V1G2, BTBD2, CDIPT, CPNE7, EEF1A2, FBXW7, GAP43, GAS2L2, LMO1, NPM2, OAZ3, RUSC2, SURF2, SVOP, SYNGR3, TUBB2A, UXS1
Column: genes-13-00703.nxml--Name
Caption: top 20 upregulated and top 20 downregulated DEGs are provided in Table 1 and **Table 2**  Top 20 downpregulated genes in AD entorhinal cortexNPM2GAP43GAS2L2EEF1A2ADGRL1CDIPTLMO1ATP6V1G2OAZ3BTBD2RUSC2CPNE7ATP5MPLUXS1SVOPSURF2FBXW7ALDOASYNGR3TUBB2A

Paper: PMC9028005
